Gene lists read by software from the paper's tables and supplementary files (Rummagene). Names were converted to human gene symbols, whatever the organism studied; row order is not kept.

Genes (14): LIAS, DLST, ATP7B, SLC31A1, CDKN2A, LIPT1, GCSH, DLD, FDX1, DLAT, PDHB, PDHA1, DBT, ATP7A
Column: CAC2-45-577.nxml-TABLE_1-Gene

Genes (5): TP53, SLC7A11, GPX4, HMOX1, ACSL4
Column: CAC2-45-577.nxml-TABLE_2-Gene

Paper: PMC12067407
